Paper: PMC5118206
Source: Rummagene, which extracts columns of genes from supplementary tables. Genes are given as human symbols even where the study used another organism, and not in the table's order.

Column: MGG3-4-617-s001.docx-0-Gene
Caption: Table S1. DCM‐associated variants identified in the Exome Aggregation Consortium  Click here for additional data file
Genes (41): TPM1, MYPN, DMD, PRDM16, MYH6, SGCD, FHOD3, ACTN2, TXNRD2, DES, ABCC9, MYH7, DSP, SYNE1, ISL1, LDB3, VPS13A, TNNI3, LAMA2, CRYAB, RBM20, BAG3, LMNA, CAVIN4, LAMA4, TNNT2, TMPO, VCL, TTN, NCOA6, FLNC, RAF1, FLT1, NEXN, PSEN1, NEBL, PLN, ANKRD1, CSRP3, MYBPC3, SCN5A

Column: MGG3-4-617-s003.docx-0-Gene
Caption: Table S3. ACMG classification of variants in 13 genes  Click here for additional data file
Genes (13): FHOD3, LAMA4, CSRP3, SYNE1, SGCD, TMPO, ABCC9, VPS13A, FLT1, NEBL, ISL1, FLNC, CAVIN4
